Source: Rummagene, which extracts columns of genes from supplementary tables. Genes are given as human symbols even where the study used another organism, and not in the table's order.

Genes (14): MUC1 MUC12 MUC13 MUC15 MUC16 MUC17 MUC19 MUC2 MUC20 MUC21 MUC4 MUC6 MUC7 MUC8
Column: v1.xml-Table_1-Mucin

Genes (18): MUC1 MUC12 MUC13 MUC15 MUC16 MUC17 MUC19 MUC2 MUC20 MUC21 MUC3A MUC3B MUC4 MUC5AC MUC5B MUC6 MUC7 MUC8
Column: v1.xml-Table_2-Human_mucins

Paper: PMC4520780
